Paper: PMC5960133
Gene lists read by software from the paper's tables and supplementary files (Rummagene). Names were converted to human gene symbols, whatever the organism studied; row order is not kept.

Column: 12974_2018_Article_1173.nxml--Name
Caption: chemotaxis, and phagocytosis, which is quite different with that of a typical inflammation [4, 2**1**]  Summary of the neutrophil-derived mediators and their functions in brain injuryIL-1αIL-1βIL-3IL-4IL-6IL-7IL-9IL-10IL-12IL-16IL-17IL-18IL-23CXCL1CXCL2CXCL3CXCL4CXCL5CXCL8CXCL9CXCL10CXCL11CCL2CCL3CCL4CCL17CCL22G-CSFM-CSFGM-CSFHGFTGF-αTGF-βVEGFProkineticin 2TNF-αArginaseBDNFMidkineOncostatin MNGFNT4ROSiNOSMMP9MPOCathepsinsDefensinsCathelicidinNE
Genes (31): BDNF CCL17 CCL2 CCL22 CCL3 CCL4 CXCL1 CXCL10 CXCL11 CXCL2 CXCL3 CXCL5 CXCL8 CXCL9 ELANE HGF IL10 IL17A IL18 IL3 IL4 IL6 IL7 IL9 MMP9 MPO NGF NTF4 PF4 ROS1 VEGFA
